Source: Rummagene, which extracts columns of genes from supplementary tables. Genes are given as human symbols even where the study used another organism, and not in the table's order.

Genes (9): CYP2B6 GAPDH CYP1A1 CYP3A5 CYP2C19 CYP3A4 CYP1A2 NR1I2 CYP2E1
Column: v1.xml-Table_1-Primer

Paper: PMC3807636
